Paper: PMC9325820
Gene lists read by software from the paper's tables and supplementary files (Rummagene). Names were converted to human gene symbols, whatever the organism studied; row order is not kept.

Column: 417_2022_Article_5564.nxml--Cytokine
Caption: One month after administration of the FAc implant, IL-6 decreased from 84.**3**  Cytokine changes baseline, and 1 month, and 6 months after treatment with the FAc implantIL-6IL-8IP-10CD54MCP-1VEGFPIGFPEDF
Genes (7): CXCL10, ICAM1, VEGFA, PIGF, SERPINF1, CCL2, IL6
